Gene lists read by software from the paper's tables and supplementary files (Rummagene). Names were converted to human gene symbols, whatever the organism studied; row order is not kept.

Genes (10): NCAM1, CXCR6, CD14, CXCR4, CSF1R, CX3CR1, CD53, PTPRC, CD163, CCR2
Column: 13287_2020_1925_MOESM1_ESM.docx-4-Gene_name
Caption: (100 μM), B27 supplement (2%), ESC serum (0.5%), MEM-NEAA (1x) and antibiotics (1%) for **8**  Additional file 1. Detailed methods and additional data are given in the Supplementary data file

Paper: PMC7510317
